Paper: PMC4279418
Source: Rummagene, which extracts columns of genes from supplementary tables. Genes are given as human symbols even where the study used another organism, and not in the table's order.

Column: oncotarget-05-10901.pdf-3-Gene
Genes (5): BRCA1, BRCA2, BRCC3, RAD51, FANCD2

Column: oncotarget-05-10901.nxml--Gene
Caption: as described previously [52, 53], with minor modifications. PCR reactants were also analyzed on **1**  Primers used for QPCR analysisBRCC3BRCA1BRCA2FANCD2RAD51GAPDH
Genes (6): BRCA1, BRCA2, GAPDH, FANCD2, RAD51, BRCC3
